Gene lists read by software from the paper's tables and supplementary files (Rummagene). Names were converted to human gene symbols, whatever the organism studied; row order is not kept.

Genes (434): ABCC2, ABCC3, ABCG2, ABHD11, ABHD15, ABI3BP, ACOX2, ACRBP, ACSBG1, ACSL1, ACVRL1, ADAMTS10, ADAT1, ADGRG1, ADORA1, ADPRHL1, ADRA2C, AFG1L, AGT, AKR1C4, ALDOC, ALOX5, ALPP, ANGPTL2, ANPEP, ANXA3, ANXA8, ANXA8L1, ANXA9, APOC3, APOL6, AQP1, AQP11, AQP7, AREG, ARHGAP19, ARHGAP30, ARHGDIB, ARNT2, ATOH8, AVPR2, B3GNT3, BCHE, BCL2L15, BCO2, BICD2, BMF, BRINP3, C11orf86, C15orf62, C2CD2, C4A, C4B, C5AR1, C6orf132, CA5B, CACNA1G, CACNA1I, CALHM2, CALHM3, CARNMT1, CCDC17, CCL5, CCRL2, CD82, CDC42EP2, CDH19, CDH5, CDK2AP1, CEACAM1, CEACAM7, CEBPA, CENPM, CEP20, CFAP119, CFAP46, CGN, CHAC1, CHRNA4, CIMAP1C, CLDND2, CLIC3, CLYBL, CNEP1R1, CNGB1, COL1A2, COL25A1, COL5A3, CORO1A, CPA4, CPEB3, CPNE5, CREB3L3, CRIPT, CRY2, CSDC2, CSF1R, CTF1, CTSS, CYP1B1, CYP4F3, CYSRT1, CYTH4, DAPP1, DBNDD2, DBNL, DCAF12, DCBLD2, DCP2, DDAH1, DDX60L, DENND5A, DKK1, DLX3, DNER, DOCK2, DOCK3, DPM3, DQX1, DR1, DUSP6, DYSF, EHF, EI24, ELK4, EMC6, ENAH, ENTPD7, EPB41L1, EPCAM, EPHA5, EPHA7, EPS8L3, ESPN, EVI2B, FABP3, FAM111B, FAM133A, FAM227B, FAM47E-STBD1, FAXDC2, FHIP1A, FKBP14, FLRT3, FOSB, FOXN1, FXYD3, FYN, GAGE2D, GANAB, GATA1, GBP3, GCNT2, GDPD3, GDPGP1, GLCE, GLI1, GNAZ, GOLM2, GPR35, GPR37, GPR37L1, GPSM3, GRHL3, GXYLT1, H1-2, H2AC8, HABP4, HBE1, HEG1, HES2, HHIPL2, HMBOX1, HNF4G, HNRNPM, HOXB9, HR, HSPB7, HTR1D, HYAL1, ICOSLG, ID1, IFIT2, IFIT3, IGFBP3, IL18, IL20RB, IL7R, INHBA, INHBB, INHBE, INTS2, IRF2, ITGA2, ITGA3, ITGAX, ITGB7, ITPRIPL2, JMY, KATNAL1, KCNJ2, KCNK3, KDELR2, KIAA0825, KLHDC10, KLHDC7A, KLHL15, KLHL30, KPNA3, KRT16, LAMA1, LAPTM5, LAT2, LCMT2, LCN2, LCOR, LFNG, LGALS3, LIMK1, LMO1, LOX, LPP, LRRC75A, LXN, MAGEB6, MAL, MAML2, MAML3, MAP1A, MAPK4, MAPT, MATN2, MB, MBD5, MCAM, MDGA1, MDK, MED12, MED15, MED31, MEOX1, MGAT2, MGAT4A, MMRN2, MPC2, MRGPRF, MRM2, MRPL46, MSS51, MTURN, MTUS2, MUC13, MUC2, MYH15, MYO15B, MYO1G, MYO7B, NABP1, NACAD, NAGA, NAPB, NCAM2, NCCRP1, NCOA1, NCOA6, NID1, NPIPA3, NPY4R, NQO1, NT5E, OASL, OLAH, OLR1, OR51B5, OTOF, P2RX1, P2RX6, PADI1, PADI2, PADI3, PADI4, PATL2, PAXIP1, PCDH12, PDIA5, PEG10, PEX11G, PGC, PGM2L1, PHACTR2, PHEX, PHF7, PHOSPHO1, PICALM, PIP5KL1, PKD1L2, PLAAT2, PLAC1, PLCD4, PLCH2, PLEKHB2, PLEKHG6, PLEKHO1, PLPP7, PLXNA2, PM20D2, POGLUT3, POLR3G, PPP1R9A, PRAG1, PRDX4, PROM2, PRRT1, PRTN3, PSCA, PSG4, PTGES, PTHLH, PTPRM, PXMP2, PYCR3, RAB21, RAET1E, RAI14, RARRES1, RASA2, RASGRF1, RBMS3, RBPMS2, RCC1, REPS2, RGL1, RGPD5, RHOF, RHOV, RNF141, RORC, RPIA, S100A10, S100A3, SAMD9L, SBK3, SCML2, SCNN1A, SDR16C5, SECTM1, SEMA6D, SFXN2, SH2D2A, SH3TC2, SHC4, SLC12A3, SLC12A8, SLC16A7, SLC1A7, SLC20A1, SLC22A4, SLC25A6, SLC26A9, SLC2A3, SLC2A5, SLC2A6, SLC4A7, SLC51B, SLC5A5, SLC6A9, SLC7A2, SLC7A7, SLC7A8, SLCO1B3, SLCO2B1, SLFN5, SLITRK6, SLX1A, SPARC, SPINK13, SPINK6, SPTBN5, SQOR, SRP14, ST14, ST8SIA4, STBD1, STEAP4, STING1, STRA6, STS, STX12, SULT1A3, SULT2B1, SYNC, TAF12, TAPBPL, TENM1, TERT, TGFBR3, TGM2, THEM5, TIMP4, TMEM140, TMEM253, TMEM37, TMEM51, TMOD1, TNFRSF1B, TNNC1, TNS2, TNXB, TPPP, TRIM31, TRIM8, TRNP1, TUBB4A, UBA7, UBASH3B, UBE2F, UBXN11, ULBP3, UNC5B, VSIR, VTN, WDR5B, XDH, XK, YIPF1, ZBTB7C, ZNF184, ZNF227, ZNF268, ZNF395, ZNF468, ZNF556, ZNF616, ZNF678
Column: oncotarget-08-52211-s002.xlsx-Sheet1-AccID
Caption: of 133 mRNAs exhibited increased expression in DUXAP8-depleted cells, while 315 mRNAs were downregulated (**Supplementary Table S1**)

Genes (435): ABCC2, ABCC3, ABCG2, ABHD11, ABHD15, ABI3BP, ACOX2, ACRBP, ACSBG1, ACSL1, ACVRL1, ADAMTS10, ADAT1, ADGRG1, ADORA1, ADPRHL1, ADRA2C, AFG1L, AGT, AKR1C4, ALDOC, ALOX5, ALPP, ANGPTL2, ANPEP, ANXA3, ANXA8, ANXA8L1, ANXA9, APOC3, APOL6, AQP1, AQP11, AQP7, AREG, ARHGAP19, ARHGAP30, ARHGDIB, ARNT2, ATOH8, AVPR2, B3GNT3, BCHE, BCL2L15, BCO2, BICD2, BMF, BRINP3, C11orf86, C15orf62, C2CD2, C4A, C4B, C5AR1, C6orf132, CA5B, CACNA1G, CACNA1I, CALHM2, CALHM3, CARNMT1, CCDC17, CCL5, CCRL2, CD82, CDC42EP2, CDH19, CDH5, CDK2AP1, CEACAM1, CEACAM7, CEBPA, CENPM, CEP20, CFAP119, CFAP46, CGN, CHAC1, CHRNA4, CIMAP1C, CLDND2, CLIC3, CLYBL, CNEP1R1, CNGB1, COL1A2, COL25A1, COL5A3, CORO1A, CPA4, CPEB3, CPNE5, CREB3L3, CRIPT, CRY2, CSDC2, CSF1R, CTF1, CTSS, CYP1B1, CYP4F3, CYSRT1, CYTH4, DAPP1, DBNDD2, DBNL, DCAF12, DCBLD2, DCP2, DDAH1, DDX60L, DENND5A, DKK1, DLX3, DNER, DOCK2, DOCK3, DPM3, DQX1, DR1, DUSP6, DYSF, EHF, EI24, ELK4, EMC6, ENAH, ENTPD7, EPB41L1, EPCAM, EPHA5, EPHA7, EPS8L3, ESPN, EVI2B, FABP3, FAM111B, FAM133A, FAM227B, FAM47E-STBD1, FAXDC2, FHIP1A, FKBP14, FLRT3, FOSB, FOXN1, FXYD3, FYN, GAGE2D, GANAB, GATA1, GBP3, GCNT2, GDPD3, GDPGP1, GLCE, GLI1, GNAZ, GOLM2, GPAT3, GPR35, GPR37, GPR37L1, GPSM3, GRHL3, GXYLT1, H1-2, H2AC8, HABP4, HBE1, HEG1, HES2, HHIPL2, HMBOX1, HNF4G, HNRNPM, HOXB9, HR, HSPB7, HTR1D, HYAL1, ICOSLG, ID1, IFIT2, IFIT3, IGFBP3, IL18, IL20RB, IL7R, INHBA, INHBB, INHBE, INTS2, IRF2, ITGA2, ITGA3, ITGAX, ITGB7, ITPRIPL2, JMY, KATNAL1, KCNJ2, KCNK3, KDELR2, KIAA0825, KLHDC10, KLHDC7A, KLHL15, KLHL30, KPNA3, KRT16, LAMA1, LAPTM5, LAT2, LCMT2, LCN2, LCOR, LFNG, LGALS3, LIMK1, LMO1, LOX, LPP, LRRC75A, LXN, MAGEB6, MAL, MAML2, MAML3, MAP1A, MAPK4, MAPT, MATN2, MB, MBD5, MCAM, MDGA1, MDK, MED12, MED15, MED31, MEOX1, MGAT2, MGAT4A, MMRN2, MPC2, MRGPRF, MRM2, MRPL46, MSS51, MTURN, MTUS2, MUC13, MUC2, MYH15, MYO15B, MYO1G, MYO7B, NABP1, NACAD, NAGA, NAPB, NCAM2, NCCRP1, NCOA1, NCOA6, NID1, NPIPA3, NPY4R, NQO1, NT5E, OASL, OLAH, OLR1, OR51B5, OTOF, P2RX1, P2RX6, PADI1, PADI2, PADI3, PADI4, PATL2, PAXIP1, PCDH12, PDIA5, PEG10, PEX11G, PGC, PGM2L1, PHACTR2, PHEX, PHF7, PHOSPHO1, PICALM, PIP5KL1, PKD1L2, PLAAT2, PLAC1, PLCD4, PLCH2, PLEKHB2, PLEKHG6, PLEKHO1, PLPP7, PLXNA2, PM20D2, POGLUT3, POLR3G, PPP1R9A, PRAG1, PRDX4, PROM2, PRRT1, PRTN3, PSCA, PSG4, PTGES, PTHLH, PTPRM, PXMP2, PYCR3, RAB21, RAET1E, RAI14, RARRES1, RASA2, RASGRF1, RBMS3, RBPMS2, RCC1, REPS2, RGL1, RGPD5, RHOF, RHOV, RNF141, RORC, RPIA, S100A10, S100A3, SAMD9L, SBK3, SCML2, SCNN1A, SDR16C5, SECTM1, SEMA6D, SFXN2, SH2D2A, SH3TC2, SHC4, SLC12A3, SLC12A8, SLC16A7, SLC1A7, SLC20A1, SLC22A4, SLC25A6, SLC26A9, SLC2A3, SLC2A5, SLC2A6, SLC4A7, SLC51B, SLC5A5, SLC6A9, SLC7A2, SLC7A7, SLC7A8, SLCO1B3, SLCO2B1, SLFN5, SLITRK6, SLX1A, SPARC, SPINK13, SPINK6, SPTBN5, SQOR, SRP14, ST14, ST8SIA4, STBD1, STEAP4, STING1, STRA6, STS, STX12, SULT1A3, SULT2B1, SYNC, TAF12, TAPBPL, TENM1, TERT, TGFBR3, TGM2, THEM5, TIMP4, TMEM140, TMEM253, TMEM37, TMEM51, TMOD1, TNFRSF1B, TNNC1, TNS2, TNXB, TPPP, TRIM31, TRIM8, TRNP1, TUBB4A, UBA7, UBASH3B, UBE2F, UBXN11, ULBP3, UNC5B, VSIR, VTN, WDR5B, XDH, XK, YIPF1, ZBTB7C, ZNF184, ZNF227, ZNF268, ZNF395, ZNF468, ZNF556, ZNF616, ZNF678
Column: oncotarget-08-52211-s002.xlsx-Sheet1-Symbol
Caption: of 133 mRNAs exhibited increased expression in DUXAP8-depleted cells, while 315 mRNAs were downregulated (**Supplementary Table S1**)

Paper: PMC5581023
